Source: Rummagene, which extracts columns of genes from supplementary tables. Genes are given as human symbols even where the study used another organism, and not in the table's order.

Genes (174): A2ML1, AASDH, ADGRE1, ALDH3A2, AP2A2, APOBEC1, ARAP2, ARHGAP15, ARIH2, ARL15, ARMCX1, ARMCX3, ARMCX4, ARMCX6, ASIC2, ATP7A, ATRX, B4GALNT3, BCL2, BMPR1B, BSN, BTK, C3, C8A, CACNA1B, CAND2, CAPRIN1, CBLB, CCDC51, CCDC73, CCL1, CD163, CD70, CDC25A, CFAP100, CFAP46, CHID1, CLEC4D, CLEC4E, CLMB, COL7A1, CRY2, CSMD1, CSMD2, CSTF3, CTNNA3, CUL3, CYSLTR1, DAB1, DDX23, DERL1, DIRAS2, DLC1, DPPA3, ERC1, FABP1, FAM124B, FBN3, FGF16, FUT6, FYB2, GALNT7, GALNTL6, GDF3, GGA2, GGACT, GJA3, GLIS3, GLRX5, GPM6A, GSE1, HIPK3, HNRNPM, HS3ST2, HSD17B4, INPP5A, INSR, IP6K1, IRF8, KCNA5, MAF, MAGEE1, MAGI2, MBD3L2, MEGF6, MGST1, MLLT1, MON1A, MUC16, NAALADL2, NALF2, NANOG, NANOGNB, NCKAP5L, NCKIPSD, NUPR2, OLFM2, OR10AD1, OR13J1, OR5BS1, PCCA, PDE10A, PDE4D, PDHA2, PEX16, PFKFB4, PGK1, PHF21A, PHIP, PHLPP1, PLPP3, PRKAA2, PRKAR2A, PTPRT, PXDNL, QSER1, RAD51B, RAD52, RAF1, RALGPS2, RANBP3, RASAL2, RASGRP1, RBFOX1, RBM6, RECK, RFX2, RHOA, RIMKLB, RNF123, SEC16B, SLC22A16, SLC25A23, SLC25A53, SLC2A14, SLC2A3, SLC30A10, SLC35C1, SLC47A2, SLC6A12, SLCO3A1, SLFN12L, SLITRK2, SOAT1, SPANXN1, SPATA31F1, SPMAP2L, SPRY4, SRP72, ST3GAL1, TCP11L1, TDRD5, TMEM40, TMTC4, TNFRSF19, TSPAN4, TSPEAR, TUBA1A, UBE2NL, UBFD1, UNC13B, UROC1, WNK1, ZNF143, ZNF266, ZNF304, ZNF407, ZNF543, ZNF557, ZNF558, ZNF560, ZNF589, ZNF709, ZXDC
Column: 41467_2024_52244_MOESM19_ESM.xlsx-Sheet1-Unnamed_11

Genes (475): A2ML1, AASDH, ABCA4, ABCC12, ABCD3, ABR, ACBD6, ACKR3, ACOX1, ADGRE1, ADIPOR1, ADK, ADORA1, AFAP1, AFTPH, AGAP1, AKAP7, ALDH1L1, ALDH3A2, ANK3, AP1G1, AP2A2, APOBEC1, APOL3, APOO, ARAP2, ARHGAP15, ARHGAP29, ARHGEF10, ARIH2, ARK2C, ARK2N, ARL15, ARMC12, ARMCX1, ARMCX3, ARMCX4, ARMCX6, ASCC3, ASIC2, ASXL3, ATP5MG, ATP7A, ATRX, B4GALNT3, BABAM2, BACE1, BCL2, BMPR1B, BSN, BTK, BUD13, C18orf54, C1orf105, C2orf80, C3, C5, C8A, CA10, CA8, CACNA1B, CALB2, CAND2, CAPRIN1, CBLB, CCBE1, CCDC157, CCDC178, CCDC51, CCDC59, CCDC73, CCL1, CD163, CD70, CD96, CDC25A, CDH20, CDK5RAP2, CFAP100, CFAP46, CHEK1, CHID1, CLDN10, CLEC4D, CLEC4E, CLINT1, CLMB, CLMN, CLSTN2, CNTRL, COBLL1, COL23A1, COL4A2, COL7A1, COPS8, CORIN, CPLANE1, CRTAM, CRY2, CRYL1, CSMD1, CSMD2, CSTF3, CTNNA1, CTNNA3, CUL3, CYLC2, CYSLTR1, CYTIP, DAB1, DAB2IP, DCC, DCHS2, DCLK2, DDX23, DDX31, DEPDC1B, DERL1, DHODH, DIRAS2, DKK2, DKK3, DLC1, DLGAP2, DNER, DNM3, DOCK10, DPPA3, DRC11, DSCAML1, DTD1, DTNA, DUSP29, DYNAP, E2F7, ECT2, EI24, ELMO1, EPB41L2, ERC1, ERCC8, ERG, ERICH1, EVA1C, F3, FABP1, FAM124B, FAT1, FBN2, FBN3, FBXL17, FBXO36, FBXW2, FER, FEZ1, FGF16, FHIT, FNDC3B, FOXN3, FRMD5, FRYL, FUT6, FYB2, GABRB1, GALNT18, GALNT7, GALNTL6, GCLM, GDF3, GGA2, GGACT, GIMD1, GJA3, GJB6, GLIS3, GLRX5, GPM6A, GRIK2, GSE1, GTF2A1, GTF3C4, GYPC, GYPE, H2BW2, HDIP1, HIPK3, HLX, HNRNPM, HS3ST2, HSD17B4, HSF2BP, HTATIP2, HYDIN, IFI16, IFNAR2, IL32, INHBB, INPP5A, INSR, IP6K1, IRF8, IRS2, ITFG1, JHY, KCNA5, KIAA2013, KIF13B, KIRREL1, KLHL14, LAMA2, LARP7, LCOR, LGR6, LHX4, LIN52, LRBA, LRRTM4, MAF, MAGEE1, MAGI1, MAGI2, MAP3K2, MBD2, MBD3L2, MCTP1, MEGF6, MEGF9, METTL25, MGST1, MICAL2, MLLT1, MON1A, MON2, MRPL50, MTNR1A, MUC16, MYLK3, NAALADL2, NACC2, NALF2, NANOG, NANOGNB, NAV3, NCALD, NCEH1, NCKAP5L, NCKIPSD, NDUFAF2, NEGR1, NETO2, NEUROG2, NHSL1, NIPAL1, NKAIN2, NLGN1, NOL4, NOX3, NPAS2, NPNT, NPY5R, NREP, NRG2, NRXN3, NTAQ1, NUDT5, NUPR2, OLFM2, OR10A4, OR10A5, OR10AD1, OR10J5, OR13J1, OR1L8, OR5BS1, OR6A2, PARVA, PATJ, PCCA, PCP4, PDE10A, PDE4D, PDHA2, PDS5A, PDXK, PEX16, PFKFB4, PFKP, PGK1, PHF19, PHF21A, PHIP, PHKB, PHLPP1, PID1, PKD1L3, PKNOX2, PKP2, PLEKHM3, PLPP3, PLPPR1, PMAIP1, POLI, PPA2, PPARGC1A, PPM1L, PPP1R12B, PPP2R2C, PRDM11, PRDX4, PRKAA2, PRKAR2A, PSMB2, PTCHD1, PTCHD4, PTH2R, PTPRT, PWP2, PXDNL, PYHIN1, QSER1, RAB20, RAB2A, RAD51B, RAD52, RAF1, RALGPS2, RAMP1, RANBP3, RANBP3L, RASAL2, RASGRP1, RBFOX1, RBFOX2, RBM6, RBMX, RCOR1, RECK, RFX2, RHOA, RILPL1, RIMKLB, RNF123, RNF144A, RNF214, RNF215, ROBO2, RUBCN, RYR2, SAMD8, SCN10A, SCN2B, SCN5A, SEC16B, SEC61A2, SELENOF, SF3A1, SFTPA1, SH3D19, SIK3, SLC12A2, SLC15A5, SLC1A3, SLC22A16, SLC25A15, SLC25A23, SLC25A53, SLC27A6, SLC28A3, SLC2A14, SLC2A2, SLC2A3, SLC30A10, SLC35C1, SLC44A3, SLC47A2, SLC6A12, SLCO3A1, SLFN12L, SLITRK2, SMS, SNTG1, SOAT1, SORBS2, SORCS2, SOX1, SOX3, SOX5, SOX6, SP140, SP140L, SPANXN1, SPATA31F1, SPEF2, SPMAP2L, SPOCK3, SPRY4, SRP72, ST3GAL1, STARD6, STRA6, STRBP, STT3A, SYNJ1, SYT13, SYT2, TBC1D10A, TBCK, TCP11L1, TDRD5, TEAD1, TEC, TENM2, TES, TET2, TEX29, TFEC, TKTL2, TMCC3, TMEM212, TMEM40, TMPRSS13, TMTC4, TNFRSF19, TNFSF10, TNFSF4, TNIK, TRAF1, TRIM42, TRIM44, TRIP12, TRMT9B, TSPAN4, TSPAN9, TSPEAR, TTLL11, TUBA1A, TXK, UBE2NL, UBE2T, UBE3C, UBFD1, UCN3, UGT3A2, UNC13B, UNC13C, UNC5D, URB1, UROC1, WDR76, WNK1, XPR1, ZBP1, ZC4H2, ZCCHC24, ZMIZ1, ZNF143, ZNF16, ZNF189, ZNF19, ZNF250, ZNF266, ZNF304, ZNF407, ZNF430, ZNF431, ZNF536, ZNF543, ZNF557, ZNF558, ZNF560, ZNF589, ZNF709, ZNF714, ZSWIM6, ZXDC
Column: 41467_2024_52244_MOESM23_ESM.xlsx-Sheet1-Unnamed_11

Paper: PMC11399304
